Paper: PMC12407332
Source: Rummagene, which extracts columns of genes from supplementary tables. Genes are given as human symbols even where the study used another organism, and not in the table's order.

Column: ADVS-12-e17478-s001.docx-0-Gene
Genes (53): ACTN1 AFP AGR2 ALB ANGPT4 ANXA3 APOA1 APOA4 BIRC5 CDCA7 CENPA CFTR CHGA CHGB CYP1A2 CYP2D6 CYP3A4 DEFA1 DEFA3 DEFA4 DEFA6 EPCAM F3 FABP1 FCGBP FOS FOSL1 GAPDH HNF4A KCTD12 KRT18 KRT19 LGR5 LYZ MMP7 MUC2 OLFM4 PCNA RBP2 RGS13 RPS6KA2 S100A6 SCT SERPINA1 SNAI1 SOX9 TAC1 TFF3 TTR UBE2C UGT1A1 VIM YAP1
